Paper: PMC10264288
Source: Rummagene, which extracts columns of genes from supplementary tables. Genes are given as human symbols even where the study used another organism, and not in the table's order.

Column: 262_2023_3422_MOESM3_ESM.xlsx-NGS_80_gene_panel-Gene_list_of_targeted_Next_Generation_Sequencing_list
Caption: Supplementary file3 (XLSX 20 KB)
Genes (75): WT1, SMC1A, FGFR1, IKZF1, NPM1, JAK3, KDM6A, BCORL1, BCOR, IDH2, HRAS, BRINP3, BCL7A, NRAS, LUC7L2, ASXL1, CDKN2A, CSNK1A1, CCND2, RET, NF1, KRAS, SETBP1, CBLB, ETV6, SF3B1, ALPP, GATA1, CTCF, FGFR3, PDGFRA, FLT3, STAT3, SLC34A2, SMC3, DNMT3A, TET2, TET1, ZRSR2, KIT, MPL, TP53, NFE2, SRSF2, STAT5B, SF1, RUNX1, CSF3R, EZH2, CSF1R, SF3A1, ASXL2, CALR, FAT1, STAG2, PTPN11, RIT1, PHF6, RAD21, SOCS1, GNAS, JAK2, GATA2, FOXO1, ETNK1, PRPF40B, LTB, FBXW7, IDH1, CBL, U2AF1, GNB1, SH2B3, U2AF2, PIGA
